Source: Rummagene, which extracts columns of genes from supplementary tables. Genes are given as human symbols even where the study used another organism, and not in the table's order.

Genes (212): NSA2 FOXQ1 DAZAP1 FBXL8 CYC1 KLHL24 RSRP1 EMC8 OSER1 CTDSP2 IRX5 WASL PIERCE1 CBX3 B4GALT5 CCR6 SDC4 CCNG2 RPS28 GAK CHMP1A RAB5A BKGD ZDHHC6 SRSF2 B4GALT1 TALDO1 TRIP13 SUGP1 SIK1 NDUFA7 TMSB10 USP9X KIN DPH1 CHCHD7 HIVEP2 EIF4A2 RNF214 PIGN ZNFX1 MAX ARL8B MAU2 LMNB2 NDUFC1 IKBIP PLXNB2 LMX1B ZDHHC14 RSF1 RIMS2 NOL10 CLTC RBM33 EMC6 UTP18 TRADD UBE4B RELCH CEP95 SCAMP1 ANKMY2 ZBTB7A ZBTB7B ROCK1 BAG5 LZTS3 ZNF367 WDR20 GMEB2 ZNF425 ATP5F1C AFDN MPC1 PSMD13 CIAO2B ZNF791 CRIM1 CEP43 TTC3 PSMD11 ZSWIM6 FLNB ASH1L ATG4B RSBN1L SRSF6 MZT2B RUFY2 AP5M1 SAMD4A MSL1 ARF3 TAOK3 C21orf58 TMEM175 UBTD1 EIF4A1 CSNK1E CDC34 FAM120A UNC5C RIC1 B3GNT2 RFX3 ST3GAL1 ENO3 SIK2 MTNAP1 GADD45B ENAH RPL8 PCNT GTPBP4 EMSY KLF3 SMCHD1 LRP8 VTI1A PSME3IP1 PRKAB1 KIF1C RNGTT PDZD8 SLC38A2 PTGES EAF1 SLC25A29 COX19 LSM1 EFNA5 NHERF1 SIRT3 TAF3 GGPS1 LASP1 CSNK1G2 MBTD1 MAT2A CNBP BAG4 ARF1 MMS19 CAPZB ERF KMT2E GSKIP PIGP DDX6 PBLD BZW2 RASAL2 JSRP1 CDC42EP4 DCAF5 WDR47 PCSK7 FBXW7 PFN1 ZFAND2A AP3M1 CES2 HSP90AA1 TMEM43 TMEM50A GTF3C4 EFHB MAP3K5 IGF2BP2 TUBA1B PPDPF AAMDC RSPRY1 VPS13D TAX1BP3 LRBA SOX9 QSER1 FLCN ACTN4 MYH10 ETV3 YY1AP1 ZNF398 NIPBL PLAG1 THAP4 MED13 TRIM33 ANKRD10 SETD3 ING2 APAF1 UPK2 BCL9L SAFB DUSP4 SPRY2 MASTL SRM ABHD18 BIRC6 OAZ1 CHCHD4 ETF1 POFUT1 SPATA33 BTG1 KLF10 FBXO11 PCIF1
Column: oncotarget-07-5094-s005.xlsx-gene_lists-Gene_lists_for_top_2_FE_of_H3K4_marks_in_3_cell_lines_Each_column_contains_the_list_for_the_indicated_histone_mark-cell_line_combination
Caption: regulation of gene expression, nucleic acid metabolism, cellular macromolecular metabolic process, and chromatin organization (**Supplementary Table S3**)

Genes (213): TAX1BP3 LSM1 KMT2A UBTD1 MIB2 ALKBH4 KDM5C AAMDC POLE PIPOX RMI1 IKBIP KIN PHTF2 NSA2 NEBL LRWD1 RRP8 ZBTB11 ZMYM2 MDH2 EMSY ASB7 AFDN ARL3 IPMK WASL TPD52L2 ANAPC2 TMEM50A CCDC93 WDR27 HTT EMC1 ATP5F1C CEP43 ILK PUS1 ZNF367 MRPL40 ETF1 MRPL14 EXOC8 DRAM2 HNRNPK SFT2D1 HCFC1 TRIM27 ETV3 MCPH1 ZNF398 YY1AP1 ARL16 LRP8 C6orf120 RSRP1 MED22 RUFY2 QSER1 HS2ST1 CARS1 RELCH SMCHD1 ZBTB7B TRIM33 RASA1 GSKIP CDC123 GAK EFHB CCNK EZH2 MBD1 NAPA MRTO4 TSC22D1 DDX21 MARCHF5 CCR6 STYXL1 BIRC6 FAM199X MTCH1 GMEB2 ILF3 VTI1A ZNF721 NCAPG2 TRIM11 TANC1 ANP32A RCOR1 CDNF CDK17 TRMT2A VPS35 NOC2L RIC8A TPMT KIAA0319L FNIP1 ZNF141 TMSB10 KLF10 MTNAP1 TSC1 HERC4 RSBN1L MMS19 CCDC40 TUBB4B SCAMP1 PCIF1 TMEM175 JSRP1 ZNF646 GTF3C4 XRCC6 USP9X CCNL2 ENO3 ASH1L ZSWIM6 NUP153 CEP95 TMEM127 SNAPC3 SRSF2 KMT2E RPS21 MZT1 NXNL2 BNIP3 C6orf52 PIGN SLC25A29 CCNA2 PRR3 GADD45B CLASP2 CSNK1E ACTN1 TTC3 PDAP1 SIK1 C1orf174 PIDD1 ORC6 SIRT3 MASTL SSNA1 PIK3R1 C21orf58 PCM1 UTP18 WAC RSF1 CNOT6L ABHD18 RELL2 OGT DSP PAWR MAGI3 LRBA TMEM60 ATG2B SUGP1 BET1L OAZ1 ST20-MTHFS CEPT1 NCDN ZDHHC3 MRPS35 MAPT SRM APAF1 NOC4L DNAJC30 PRRC1 PPIL4 CAPZA1 BAG4 RICTOR HSPA14 POFUT1 NOL7 CYC1 ATP5PD CSKMT HDAC3 RNF113A BORA CHERP ING2 LMNB2 ZDHHC6 PPRC1 LRRC45 ZNF425 PRKAB2 LASP1 DESI1 DDX31 MVD RAB5A PSMD13 PCNT PIGG CIAO1 DDTL WDR47
Column: oncotarget-07-5094-s005.xlsx-gene_lists-Unnamed_1
Caption: regulation of gene expression, nucleic acid metabolism, cellular macromolecular metabolic process, and chromatin organization (**Supplementary Table S3**)

Genes (209): CARS1 MRPL14 ERRFI1 BKGD RBM39 CDC40 B2M CCN1 CDK9 PTGES3 NAPB PFN1 MYH9 ERBIN ZSWIM6 PLAG1 APAF1 BMPR2 SMURF2 KLC1 QSER1 SAR1B TMEM60 C6orf52 AKAP17A NPAS2 HEXB CNBP C11orf68 EIF4A2 UBTD1 PMAIP1 ZDHHC3 GMEB2 CALM3 RUFY2 OSTF1 MAP3K7 BNIP3 SLC9D1 EZH2 SIK1 OAZ1 HSPA5 HS2ST1 RPL7A UBXN2A DUSP5 SLC25A3 NSA2 SOX9 SEC24A XBP1 LDHA ANKRD28 MED19 MRPS30 DNAJC13 DDIT4 ACTN4 TMED2 VKORC1L1 PBLD TGFB2 WASF1 EIF4A1 ELF2 EXOSC8 IFT46 CNST AHSA1 PCNT CASP8AP2 HOOK3 SURF4 PDAP1 C21orf58 SETD3 MAP3K1 SELENOF ARF1 DUSP4 KLF6 DDX42 BAG4 ARL8B RPS12 ITGA3 SPRED2 UTP18 DCUN1D2 DTYMK LASP1 SLC38A2 PSME3IP1 CCNK MED22 NCAPH2 RSPRY1 PNRC1 TFB2M CCR6 UGCG RNF170 STKLD1 F2RL1 ZBTB7A NRF1 MSL1 MBTD1 FLCN ATAD2B SBNO1 SIRT3 GALK2 TRIO EMSY DAZAP1 YY1AP1 SRGAP1 BUD31 ETF1 PAK1IP1 PIPOX WDR44 CPEB3 ANKRD10 ERF MARCHF5 IFT80 BNIP2 RASA3 COA8 PRAG1 EEF1AKMT2 SUV39H2 VTI1A GLYR1 CHTF8 NSD3 PPP1R15A CTDSP2 SERBP1 HNRNPU ING2 HIF1A CEP43 SCAMP1 ATXN1L ZC3HAV1 GADD45B DIDO1 BAG5 COPS2 LSM1 SUCLA2 SLC25A36 F3 ZWILCH CHCHD7 KLF10 IST1 TMSB10 PLAGL2 ATP5F1B TBC1D22A HNRNPD GID8 ABL1 RPS21 PATL2 POFUT1 PLK2 UBL5 CCNA2 ATP5F1C CEP95 FOXO3 SRSF2 HSPA4 MMS19 UBE2E2 HJURP ARID4B PCF11 PHTF2 LMNB2 AJUBA CBX3 TRABD2A IKBIP MTCH1 NUP50 PHF23 PCM1 EFNA5 TSPAN4 NT5E JSRP1 SAFB CCND1 SPRY2 USP9X FBXL12 ANP32B ENO3 FLNB SPCS3 TRIM8
Column: oncotarget-07-5094-s005.xlsx-gene_lists-Unnamed_2
Caption: regulation of gene expression, nucleic acid metabolism, cellular macromolecular metabolic process, and chromatin organization (**Supplementary Table S3**)

Genes (214): PBLD FTH1 FTSJ1 SRSF2 CBX3 CCNG2 TRAF4 SLX9 CHD3 ETV6 CNBP ELOB KMT2E FBXW4 ANXA3 NAA38 EP300 KRT15 CMPK1 CLDN6 MFSD1 XPOT MOCOS IRF2BPL SYNCRIP TGFB2 FOXQ1 PCGF3 RCC2 SETD5 RARRES1 TOB2 SLC25A5 ATF4 SRSF6 TBC1D22B H2AC7 RMI1 ALS2CL BAG1 ZBTB7B ST7L PRCC NAA50 GTF3C4 BRD2 RNH1 EIF4A2 ANP32B LARP4B ZMYND8 ZNF398 BHLHE40 RHBDD3 IRX5 HNRNPK UBE2M REV3L LDLR EMC8 PTGES TGFBR2 ACTN4 IRF2BP2 RPL8 PIM3 PCBP1 CHMP5 GMEB2 ENO3 CORO7 SNX5 CCDC9B SLC38A2 PTTG1IP RPL27A PHKB RCC1 DSC2 TMEM187 TNRC18 TAX1BP3 FHIP2A SAE1 ST3GAL1 CDC42EP1 NR4A2 CSNK1E FNBP4 TBL1XR1 PRDM10 GSK3B ADNP FOXC1 KLF6 TRIM8 BKGD UTP18 DDX6 C19orf33 SON PTBP3 C21orf58 EMC6 ZNF143 PRKAB1 FXYD3 LRATD2 KRT18 BLCAP PPP1R14B CHTOP BTG1 PURB ZNF775 MBD3 XBP1 EFNA5 PLSCR1 ANKRD10 CHMP4B CEP95 HCFC1 ZNFX1 SPRY2 LPXN DHRS3 DEAF1 CCNL1 B4GALT1 ENO1 CAPZA1 RBM39 ILF3 SPESP1 ANKRD17 RNF213 HEXIM2 GABPB1 STAG2 C6orf62 CLTC UBE2R2 NPAS2 TMEM217 EIF4A1 NANP PCNT DAZAP1 CPEB2 HLA-DMA RPS5 STX10 CHD1 MYL6 SP3 JRK SUPT5H HSBP1L1 DDIT4 SLC25A6 DUSP4 DDX3X RPS16 RFX3 SRCAP ARID1B DNAJA3 S100A13 RASA1 MAT2A CFLAR TRIP6 PCIF1 BTF3 PLXNB2 MBTD1 LTAP1 IER2 SIK1 RRAS HSPA8 COX20 DAZAP2 SCAF1 PYGB ITGB8 EWSR1 KLF3 ZBED8L SOX9 WASL KRT7 RPL7A MDM2 TUBA1B ZSWIM4 SET TNS3 TJP2 JUND PFN1 WDR81 CAPN15 LTBR CTSD ST3GAL4 ETF1 ZMYM2 ZFP91 ITGB2 NOTCH1 MGME1 CDK13
Column: oncotarget-07-5094-s005.xlsx-gene_lists-Unnamed_3
Caption: regulation of gene expression, nucleic acid metabolism, cellular macromolecular metabolic process, and chromatin organization (**Supplementary Table S3**)

Genes (211): USP9X ENO3 H1-2 LTAP1 STAG2 SSU72 CITED2 TFAP4 NEMP1 KCTD15 JSRP1 ZBTB7B DAZAP1 GART N4BP3 FBXW4 CCNL2 HSPA8 H2AC7 N4BP2 KEAP1 MIB2 HCFC1 MAT2A RHOF ANKRD36B DSP FTH1 EP300 MRTO4 CTCF PLK2 GMEB2 GABPB1 RHBDD3 GTF3C4 CTDSP2 GFRA1 BOLA1 IRF2BPL HNRNPK SNX5 SETD5 DDX6 BET1L MBD3 NAB2 SON CD24 MDM2 H2AC21 TTC3 FBXL17 LRATD2 ZBTB1 MED22 HNRNPF TSC22D1 SIL1 RIC8A CLDN6 HES4 H2AC6 SEC16A HMGN2 PBLD ZNF367 GSK3B TUBB4B NRIP1 RMND5B PIGP SRSF2 ZBTB25 PCNT RPL27A H2BC12 FASN PAWR AKAP8 ZFP91 SPOPL BRD2 ADAMTS19 ARHGDIA PCBP1 ATXN2L CAPN15 EWSR1 SP3 CBX3 PTMA GTF2I WAC TST LARP4B HNRNPA3 SLC25A29 NXNL2 H2AC12 DHPS COX20 ANKRD50 SLC25A6 TMEM187 SYNCRIP DDX3X RBM3 PCIF1 ATP2B1 HLA-DMA NFYA MSL1 SRSF6 H1-4 ANP32B PPP4R3A SPTSSB PFN1 MPST SLC35E2B SCAF1 RNF223 SF3A2 PCID2 SNX8 PUS1 POLR1D SKIL REV3L PIGW RBM39 SFXN2 PATZ1 TRIM27 SFPQ CCND1 HNRNPDL SRCAP TET2 XBP1 JUN C21orf58 H2BC21 LSM14A TRMT2A SIK1 CCNL1 OAZ1 H2AC19 EMC1 MAZ TMSB4X THEM6 RAI1 KMT2E KLF6 SYDE2 B4GALT1 SACK1B ELOB KRT18 IGF1R SMARCE1 ARL3 MRPL23 H2AC15 MGME1 HAPSTR1 IRF2BP2 EZH2 ZFP36L2 TOB2 SETD1B RCOR1 ATF4 UBE2R2 CDK13 ARHGEF17 IRS1 EIF4A1 CNBP H3C14 RMI1 TNRC18 STC2 H2BC17 NOTCH1 JUND THBS1 NHERF1 ZMYM5 ZMYM2 H3C15 KRT8 PHPT1 ZNF703 EGR3 DUSP4 CTSD CEP95 H2AC20 ILF3 HNRNPA0 KRT80 KRT19 IRX5 ISG15 HEXIM2 ABHD11 CD164
Column: oncotarget-07-5094-s005.xlsx-gene_lists-Unnamed_4
Caption: regulation of gene expression, nucleic acid metabolism, cellular macromolecular metabolic process, and chromatin organization (**Supplementary Table S3**)

Genes (211): NCAPG2 S100A13 MRPL23 H3C15 TMEM258 CBX3 EIF3A ZNF367 DNAJB4 SS18 CLTC ZNF644 CALM2 N4BP2 HNRNPK ZNF207 LPXN EIF4H NUDCD2 PRR11 FNIP1 PDAP1 ERRFI1 ALG5 RNH1 RSPRY1 HJURP SMC4 CNBP DDX19B ELOB KDM5C SETD5 RPL19 CREB1 HLA-DMA SAR1B USP3 BTF3 AP4M1 C17orf75 RRAS HDAC4 IFT46 ZBED8L LEKR1 BUD31 ILF3 ZNF766 SNX5 SBNO1 RPL27A FLII MED22 STAG2 PARP4 CCN1 PTMA ASB1 EP300 MDM2 CAP1 LARP4B CTDSP1 RMI1 HSPA4 PCBP1 PPP1R15A NR4A2 ANP32B B2M RBM39 FOSL1 ZNF655 NOP58 BCLAF1 ANKRD13C SPCS3 SCAF1 CFLAR TROAP SAE1 C6orf62 EZH2 HCFC1 ARCN1 HMMR DUSP4 PNRC2 EMC6 XBP1 HSPA8 CDCA4 YWHAE RLIM USP34 TUBA1B BKGD DCAF8 FNBP4 IFT80 F2RL1 GIPC2 HNRNPA1 WDR81 FADS2 ACTN1 ATF4 CTDSPL2 ZBTB1 COX20 SRSF4 DARS1 DAZAP2 PBLD PPIA TADA3 SHC1 PFN1 ENO1 SPRY4 ZFP91 SRSF2 FEN1 EIF2S2 CHTOP XPOT SYNCRIP ZYX EWSR1 HSPA9 NUP153 SNRPB KPNA4 HEXIM2 DUSP6 RPS23 ARIH1 EIF4B SEC24A CLDN6 MGME1 SKA2 UBE2R2 MAT2A AURKB SRCAP ERCC6L2 CAPRIN1 SON H2AC19 KMT2E CDK1 BRD2 HSPA5 HMGB2 HNRNPD RPS29 EIF4A2 AARS1 CHD1 RPL7A GART SRSF6 EIF4A1 GABPB1 NDUFA11 ERBIN PATL2 LDLR RBX1 GSK3B PCNT C21orf58 RHBDD3 CBX5 H3C14 FUBP3 HNRNPA2B1 ZNF143 CLCF1 CCDC9B SRSF10 RPL21 VPS72 RFX3 CCNT1 TMEM18 TMEM187 MT2A MIS18BP1 USP9X PTGES3 ZC3H4 JUND ENO3 ARPC4 LTAP1 TAX1BP3 EIF2AK4 CCNL1 REV3L ETF1 ARF1 SIL1 NUP85 CAPZA1 KLF6 NFX1 ECT2 DCTN2
Column: oncotarget-07-5094-s005.xlsx-gene_lists-Unnamed_5
Caption: regulation of gene expression, nucleic acid metabolism, cellular macromolecular metabolic process, and chromatin organization (**Supplementary Table S3**)

Paper: PMC4868673
